Paper: PMC5998909
Source: Rummagene, which extracts columns of genes from supplementary tables. Genes are given as human symbols even where the study used another organism, and not in the table's order.

Column: 13601_2018_Article_193.nxml--Gene
Caption: Results: (Table **1**)  Results:SIGLEC8IL5RAALOX15OLIG2SMPD3C21orf130C10orf33HES1CCL23TFF3RASL11BHRASLS5EMR4CLCP2RY2THBS4PRSS33SLC29A1IL17RBGPR44
Genes (18): SIGLEC8, PLAAT5, SMPD3, IL17RB, IL5RA, THBS4, PRSS33, HES1, SLC29A1, CLC, CCL23, PTGDR2, TFF3, P2RY2, ALOX15, PYROXD2, OLIG2, RASL11B
